Paper: PMC7001747
Source: Rummagene, which extracts columns of genes from supplementary tables. Genes are given as human symbols even where the study used another organism, and not in the table's order.

Column: v1.xml-Table_3-Gene_Name
Genes (10): TNFSF4, HAS2, PLA2R1, IRF5, STAT4, PDGFRA, ITGAM, TNIP1, FCGR3A, APOL1
